Paper: PMC9325495
Gene lists read by software from the paper's tables and supplementary files (Rummagene). Names were converted to human gene symbols, whatever the organism studied; row order is not kept.

Column: CGE-102-72-s002.docx-0-Unnamed_0
Caption: similar PH domains, we identified only the IQSEC family members with substantial homology (Table **S2**)  Table S2: Conservation of functional domain structure in ArfGEF family  Click here for additional data file
Genes (15): ARFGEF1 IQSEC3 PSD4 GBF1 CYTH2 IQSEC1 PSD2 IQSEC2 PSD3 ARFGEF2 CYTH1 FBXO8 CYTH4 PSD CYTH3
